Source: Rummagene, which extracts columns of genes from supplementary tables. Genes are given as human symbols even where the study used another organism, and not in the table's order.

Genes (10): F10 F8 ATP5PF F5 F2 F11 F3 F9 F12 F7
Column: 13346_2024_Article_1610.nxml-Table_1-Unnamed_0

Paper: PMC11683025
